Paper: PMC11839278
Gene lists read by software from the paper's tables and supplementary files (Rummagene). Names were converted to human gene symbols, whatever the organism studied; row order is not kept.

Column: CJP2-11-e70021-s001.xlsx-Table_S1-Log2
Genes (1794): A2M, ABCB1, ABCF1, ABL1, ACOT12, ACSF3, ACTA2, ACTB, ACTR3B, ACVR1B, ACVR1C, ACVR2A, ACY1, ADA, ADAM12, ADGRE1, ADGRE5, ADH4, ADH6, ADM, ADORA2A, AFDN, AICDA, AIRE, AKAP1, AKR1C4, AKT1, AKT2, AKT3, ALCAM, ALDOA, ALDOC, ALK, ALKBH2, ALKBH3, AMBP, AMER1, AMH, ANGPT1, ANGPT2, ANGPTL4, ANKRD28, ANLN, ANP32B, ANXA1, APC, APH1B, API5, APLNR, APOA1, APOA2, APOA4, APOB, APOC2, APOC3, APOE, APOL6, APOM, APP, AQP9, AR, AREG, ARG1, ARG2, ARID1A, ARID1B, ARID2, ARMH3, ARNT, ARNT2, ASCL1, ASL, ASNS, ASPA, ASPG, ASPNAT, ASXL1, ATF1, ATF2, ATF3, ATG10, ATG12, ATG16L1, ATG5, ATG7, ATM, ATOX1, ATP11C, ATP2A2, ATP5F1D, ATP5ME, ATR, ATRX, AURKA, AURKB, AXIN1, AXIN2, AXL, B2M, BAD, BAG1, BAGE, BAIAP3, BAMBI, BAP1, BATF, BATF3, BAX, BBC3, BBS1, BCAT1, BCL10, BCL2, BCL2A1, BCL2L1, BCL6, BCL6B, BCOR, BDNF, BID, BIRC3, BIRC5, BIRC7, BLK, BLM, BLNK, BLVRA, BMI1, BMP2, BMP4, BMP5, BMP6, BMP7, BMP8A, BMPR1B, BNIP3, BNIP3L, BRAF, BRCA1, BRCA2, BRD2, BRD3, BRD4, BRD7, BRIP1, BST1, BST2, BTK, BTLA, C1QA, C1QB, C1QBP, C1R, C1S, C2, C3, C3AR1, C4B, C4BPA, C5, C5AR1, C6, C7, C8A, C8B, C8G, C9, CACNA1C, CACNA1D, CACNA1E, CACNA1G, CACNA1H, CACNA2D1, CACNA2D2, CACNA2D3, CACNA2D4, CACNB2, CACNB3, CACNB4, CACNG1, CACNG4, CACNG6, CALML3, CALML5, CALML6, CAMK2B, CAMP, CAPN2, CARD11, CARD9, CASP1, CASP10, CASP12, CASP3, CASP7, CASP8, CASP9, CBL, CBLC, CCL1, CCL11, CCL13, CCL14, CCL15, CCL16, CCL17, CCL18, CCL19, CCL2, CCL20, CCL21, CCL22, CCL23, CCL24, CCL25, CCL26, CCL27, CCL28, CCL4, CCL5, CCL7, CCL8, CCNA1, CCNA2, CCNB1, CCNB3, CCND1, CCND2, CCND3, CCNE1, CCNE2, CCNO, CCR1, CCR2, CCR3, CCR4, CCR5, CCR6, CCR7, CCR9, CCRL2, CD14, CD160, CD163, CD164, CD180, CD19, CD1A, CD1B, CD1C, CD1D, CD1E, CD2, CD200, CD207, CD209, CD22, CD24, CD244, CD247, CD27, CD274, CD276, CD28, CD300A, CD33, CD34, CD36, CD37, CD38, CD3D, CD3E, CD3G, CD4, CD40, CD40LG, CD44, CD46, CD47, CD48, CD5, CD53, CD55, CD58, CD59, CD6, CD63, CD68, CD69, CD7, CD70, CD74, CD79A, CD79B, CD80, CD81, CD83, CD84, CD86, CD8A, CD8B, CD9, CD96, CD99, CDC14A, CDC14B, CDC20, CDC25A, CDC25B, CDC25C, CDC6, CDC7, CDH1, CDH11, CDH2, CDH3, CDH5, CDK1, CDK2, CDK4, CDK6, CDKN1A, CDKN1B, CDKN1C, CDKN2A, CDKN2B, CDKN2C, CDKN2D, CEACAM1, CEACAM3, CEACAM6, CEACAM8, CEBPA, CEBPB, CEBPE, CENPF, CEP55, CES3, CFB, CFD, CFI, CFP, CGAS, CHAD, CHEK1, CHEK2, CHIT1, CHUK, CIC, CKLF, CLCF1, CLEC14A, CLEC4A, CLEC4C, CLEC4E, CLEC5A, CLEC6A, CLEC7A, CLU, CMA1, CMKLR1, CMTM4, CMTM6, CNOT2, CNTFR, COL11A1, COL11A2, COL17A1, COL1A1, COL1A2, COL24A1, COL27A1, COL2A1, COL3A1, COL4A3, COL4A4, COL4A5, COL4A6, COL5A1, COL5A2, COL6A3, COL6A6, COLEC12, COMP, COX4I1, COX5B, COX6A1, COX6B1, COXFA4L2, CPA3, CPSF7, CR1, CR2, CRABP2, CREB1, CREB3L1, CREB3L3, CREB3L4, CREB5, CREBBP, CRLF2, CRP, CSF1, CSF1R, CSF2, CSF2RB, CSF3, CSF3R, CST2, CT45A1, CTAG1B, CTAGE1, CTCFL, CTLA4, CTNNB1, CTSG, CTSH, CTSL, CTSS, CTSW, CUL1, CX3CL1, CX3CR1, CXADR, CXCL1, CXCL10, CXCL11, CXCL12, CXCL13, CXCL14, CXCL16, CXCL2, CXCL3, CXCL5, CXCL6, CXCL8, CXCL9, CXCR1, CXCR2, CXCR3, CXCR4, CXCR5, CXCR6, CXXC4, CXXC5, CYBB, CYFIP2, CYLD, CYP19A1, CYP8B1, DAB2, DACH2, DAXX, DDB2, DDIT3, DDIT4, DDX43, DEFB1, DEFB134, DEPTOR, DGLUCY, DIPK2B, DKK1, DKK2, DKK4, DLL1, DLL3, DLL4, DMBT1, DNAJC14, DNMT1, DNMT3A, DOCK9, DPP4, DSC3, DSP, DST, DTX1, DTX3, DTX3L, DTX4, DUOX1, DUSP1, DUSP10, DUSP2, DUSP4, DUSP5, DUSP6, DUSP8, E2F1, E2F3, E2F4, E2F5, EBI3, ECSIT, EDN1, EFNA1, EFNA2, EFNA3, EFNA5, EGF, EGFR, EGR1, EGR2, EHHADH, EIF2AK2, EIF2B4, EIF4EBP1, EIF5AL1, ELANE, ELK1, ELMO1, ELOB, ENDOG, ENG, ENO1, ENTPD1, EOMES, EP300, EPCAM, EPHA2, EPM2AIP1, EPO, EPOR, ERBB2, ERCC2, ERCC3, ERCC6, ERG, ERO1A, ESR1, ESR2, ETS1, ETS2, ETV1, ETV4, ETV7, EWSR1, EXO1, EYA1, EZH2, F12, F13A1, F2RL1, FAAP24, FADD, FAM124B, FANCA, FANCB, FANCC, FANCE, FANCF, FANCG, FANCL, FAP, FAS, FASLG, FBP1, FBXW7, FCAR, FCER1A, FCER1G, FCER2, FCGR1A, FCGRT, FCN1, FCRL2, FEN1, FEZ1, FGF1, FGF10, FGF11, FGF12, FGF13, FGF14, FGF16, FGF17, FGF18, FGF19, FGF2, FGF20, FGF21, FGF22, FGF23, FGF3, FGF4, FGF5, FGF6, FGF7, FGF8, FGF9, FGFR1, FGFR2, FGFR3, FGFR4, FH, FLG, FLNA, FLNB, FLNC, FLT1, FLT3, FLT3LG, FN1, FOLH1, FOS, FOSL1, FOXA1, FOXA2, FOXC1, FOXJ1, FOXL2, FOXM1, FOXO4, FOXP3, FPR1, FPR2, FPR3, FST, FSTL3, FUBP1, FUT4, FUT5, FUT7, FUT8, FYN, FZD1, FZD10, FZD2, FZD3, FZD4, FZD5, FZD6, FZD7, FZD8, FZD9, G6PD, GABPA, GADD45A, GADD45B, GADD45G, GADL1, GAGE1, GAS1, GATA1, GATA2, GATA3, GBP1, GBP2, GBP4, GDF15, GDF6, GHR, GIMAP4, GIMAP6, GLI1, GLI3, GLS, GLUD1, GLUL, GMIP, GNA11, GNAQ, GNAS, GNG12, GNG4, GNG7, GNGT1, GNLY, GOT1, GOT2, GPC4, GPI, GPR160, GPSM3, GPT, GPX1, GPX4, GRB2, GRB7, GRIA3, GRIN1, GRIN2A, GRIN2B, GSK3B, GTF2H3, GTF3C1, GUSB, GZMA, GZMB, GZMH, GZMK, GZMM, H2AX, H3-3A, H3-5, H3C10, H3C2, H3C8, HACD2, HAMP, HAVCR2, HCK, HDAC1, HDAC10, HDAC11, HDAC2, HDAC3, HDAC4, HDAC5, HDAC6, HDC, HELLS, HERC6, HES1, HES5, HEY1, HGF, HHEX, HHIP, HIF1A, HK1, HK2, HLA-A, HLA-B, HLA-C, HLA-DMA, HLA-DMB, HLA-DOA, HLA-DOB, HLA-DPA1, HLA-DPB1, HLA-DQA1, HLA-DQA2, HLA-DQB1, HLA-DRA, HLA-DRB3, HLA-DRB4, HLA-DRB5, HLA-E, HLA-F, HLA-G, HMGA1, HMGA2, HMGB1, HMGN5, HNF1A, HOXA10, HOXA11, HOXA9, HPGD, HPRT1, HRAS, HSD11B1, HSD17B8, HSP90B1, HSPA1A, HSPA2, HSPA6, HSPB1, IBSP, ICAM1, ICAM2, ICAM3, ICAM4, ICAM5, ICOS, ICOSLG, ID1, ID2, ID4, IDH1, IDH2, IDO1, IER3, IFI16, IFI27, IFI35, IFI6, IFIH1, IFIT1, IFIT2, IFIT3, IFITM1, IFITM2, IFNA1, IFNA2, IFNA8, IFNAR1, IFNAR2, IFNB1, IFNG, IFNGR1, IFNGR2, IFNL1, IFNL2, IFT70A, IGF1, IGF1R, IGF2R, IGFBP3, IGLL1, IHH, IKBKB, IKBKE, IKBKG, IL10, IL10RA, IL11, IL11RA, IL12A, IL12B, IL12RB1, IL12RB2, IL13, IL13RA1, IL13RA2, IL15, IL15RA, IL16, IL17A, IL17B, IL17F, IL17RA, IL17RB, IL18, IL18R1, IL18RAP, IL19, IL1A, IL1B, IL1R1, IL1R2, IL1RAP, IL1RAPL2, IL1RN, IL2, IL20RA, IL20RB, IL21, IL21R, IL22, IL22RA1, IL22RA2, IL23A, IL23R, IL24, IL25, IL26, IL27, IL2RA, IL2RB, IL2RG, IL3, IL32, IL33, IL33R, IL34, IL36R, IL3RA, IL4, IL4R, IL5, IL5RA, IL6, IL6R, IL6ST, IL7, IL7R, IL9, ILF3, INHBA, INHBB, INPP5D, IRAK1, IRAK2, IRAK3, IRAK4, IRF1, IRF2, IRF3, IRF4, IRF5, IRF7, IRF8, IRF9, IRGM, IRS1, ISG15, ISG20, ITCH, ITGA1, ITGA2, ITGA2B, ITGA3, ITGA4, ITGA5, ITGA6, ITGA7, ITGA8, ITGA9, ITGAE, ITGAL, ITGAM, ITGAV, ITGAX, ITGB1, ITGB2, ITGB3, ITGB4, ITGB6, ITGB7, ITGB8, ITK, ITPK1, JADE1, JAG1, JAG2, JAK1, JAK2, JAK3, JAM3, JAML, JUN, JUNB, JUP, KAT2B, KBTBD8, KDM5C, KDM6A, KDR, KEAP1, KIF2C, KIR3DL3, KIT, KITLG, KLF4, KLRB1, KLRC1, KLRD1, KLRF1, KLRG1, KLRK1, KMT2C, KMT2D, KRAS, KRT1, KRT10, KRT14, KRT17, KRT18, KRT19, KRT5, KRT7, KYAT1, L1CAM, LAG3, LAIR1, LAIR2, LAMA1, LAMA3, LAMA5, LAMB3, LAMB4, LAMC2, LAMC3, LAMP1, LAMP2, LAMP3, LAT, LBP, LCK, LCN2, LCOR, LCP1, LDHA, LDHB, LEF1, LEFTY1, LEFTY2, LEP, LEPR, LFNG, LGALS3, LGALS9, LGR5, LIF, LIFR, LIG4, LILRA1, LILRA3, LILRA4, LILRA5, LILRB1, LILRB2, LILRB3, LILRB4, LOXL2, LRP1, LRP2, LRP5, LRP6, LRRC32, LRRN3, LTA, LTB, LTBP1, LTBR, LTF, LTK, LY6E, LY86, LY9, LY96, LYN, LYZ, MAD2L2, MAF, MAGEA1, MAGEA12, MAGEA4, MAGEB2, MAGEC1, MAGEC2, MAML2, MAP2K1, MAP2K2, MAP2K4, MAP2K6, MAP3K1, MAP3K12, MAP3K13, MAP3K14, MAP3K20, MAP3K5, MAP3K7, MAP3K8, MAP4K2, MAPK1, MAPK10, MAPK11, MAPK12, MAPK14, MAPK3, MAPK8, MAPK8IP1, MAPK8IP2, MAPK9, MAPKAPK2, MAPT, MARCO, MASP1, MASP2, MAVS, MBL2, MBNL1, MBNL3, MCAM, MCAT, MCL1, MCM2, MCM4, MCM5, MCM7, MDC1, MDM2, MDM4, ME2, MECOM, MED12, MEF2C, MEFV, MELK, MEN1, MERTK, MET, MFGE8, MFNG, MGMT, MIA, MIB1, MICA, MICB, MIF, MKI67, MLANA, MLF1, MLH1, MLLT3, MLPH, MME, MMP1, MMP11, MMP3, MMP7, MMP9, MMRN2, MNAT1, MNX1, MPL, MPO, MPPED1, MR1, MRC1, MRE11, MRM2, MRPL19, MS4A1, MS4A2, MS4A4A, MS4A6A, MSH2, MSH6, MSR1, MSRB2, MST1R, MTF1, MTF2, MTOR, MUC1, MUC4, MUTYH, MX1, MXI1, MYB, MYBL2, MYC, MYCN, MYCT1, MYD88, NAALAD2, NANOG, NASP, NAT1, NBN, NCAM1, NCF4, NCOR1, NCOR2, NCR1, NDC1, NDC80, NDUFA1, NDUFA11, NDUFA12, NDUFA13, NDUFA2, NDUFA3, NDUFA6, NDUFA7, NDUFB1, NDUFB10, NDUFB11, NDUFB4, NDUFB7, NDUFB8, NDUFS7, NDUFS8, NECTIN1, NECTIN2, NEFL, NEIL1, NF1, NF2, NFAM1, NFATC1, NFATC2, NFATC3, NFATC4, NFE2L2, NFIL3, NFKB1, NFKB2, NFKBIA, NFKBIE, NFKBIZ, NGF, NGFR, NID2, NKD1, NKG7, NKX2-1, NKX3-1, NLRC5, NLRP3, NOD1, NOD2, NODAL, NOG, NOS1, NOS2, NOS3, NOTCH1, NOTCH2, NOTCH3, NOX1, NPM1, NPM2, NR3C1, NR4A1, NR4A3, NRAS, NRDE2, NRP1, NSD1, NSD2, NSD3, NT5E, NTF3, NTHL1, NTRK1, NTRK2, NUF2, NUMBL, NUP107, NUPR1, OAS1, OAS2, OAS3, OASL, OAT, OAZ1, OLFML2B, OLR1, OPN3, ORC6, OSM, OTC, OTOA, P2RY13, P4HA1, P4HA2, PAK3, PAK5, PALMD, PARP12, PARP4, PARP9, PASD1, PAX3, PAX5, PAX8, PBK, PBRM1, PBX1, PBX3, PC, PCK1, PCK2, PCNA, PDCD1, PDCD1LG2, PDGFA, PDGFB, PDGFC, PDGFD, PDGFRA, PDGFRB, PDK1, PDPN, PDZK1IP1, PEBP1, PECAM1, PF4, PFKFB3, PFKM, PGF, PGM2, PGPEP1, PGR, PHF6, PHGDH, PIAS4, PIK3CA, PIK3CB, PIK3CD, PIK3CG, PIK3R1, PIK3R2, PIK3R3, PIK3R5, PIM1, PIN1, PITX2, PKM, PKMYT1, PKP3, PLA1A, PLA2G10, PLA2G1B, PLA2G2A, PLA2G3, PLA2G4A, PLA2G4C, PLA2G4E, PLA2G4F, PLA2G5, PLA2G6, PLAT, PLAU, PLAUR, PLCB1, PLCB4, PLCE1, PLCG2, PLD1, PLK1, PLOD2, PMAIP1, PMCH, PMEL, PML, PMS2, PNMA1, PNOC, POLB, POLD1, POLD4, POLE2, POLR1B, POLR1G, POLR2A, POLR2D, POLR2H, POLR2J, POU2AF1, POU2F2, POU5F1, PPARG, PPARGC1A, PPARGC1B, PPBP, PPL, PPP2CB, PPP2R1A, PPP2R2B, PPP2R2C, PPP2R3A, PPP3CA, PPP3CB, PPP3CC, PPP3R1, PPP3R2, PRAME, PRC1, PRDM1, PRDX5, PRF1, PRG2, PRKAA2, PRKACA, PRKACB, PRKACG, PRKAR1B, PRKAR2A, PRKAR2B, PRKCA, PRKCB, PRKCD, PRKCE, PRKCG, PRKDC, PRKX, PRL, PRLR, PRM1, PRMT8, PROM1, PRR5, PRUNE1, PSAT1, PSEN1, PSEN2, PSMB10, PSMB2, PSMB5, PSMB7, PSMB8, PSMB9, PSMC4, PSMD7, PSPH, PTCD2, PTCH1, PTCRA, PTEN, PTGDR2, PTGER4, PTGS2, PTPN11, PTPN5, PTPRC, PTPRR, PTTG1, PTTG2, PUM1, PURA, PVR, PVRIG, PYCARD, PYCR1, PYCR2, PYCR3, RAB7A, RAC1, RAC2, RAC3, RAD21, RAD50, RAD51, RAD51C, RAD52, RAF1, RAG1, RANBP2, RASA4, RASAL1, RASGRF1, RASGRF2, RASGRP1, RASGRP2, RB1, RBL2, RBP4, RBX1, REL, RELA, RELB, RELN, REN, REPS1, RET, RFC3, RFC4, RGMB, RHOA, RHOB, RICTOR, RIGI, RIMKLA, RIMKLB, RIN1, RIPK1, RIPK2, RIPK3, RNF43, RNLS, ROBO4, ROCK1, ROPN1, ROR2, RORA, RORC, RPA3, RPL23, RPL7A, RPLP0, RPS27A, RPS6, RPS6KA5, RPS6KA6, RPS6KB1, RPTOR, RRAD, RRAS2, RRM2, RSAD2, RUNX1, RUNX1T1, RUNX3, RXRG, RYBP, S100A12, S100A7, S100A8, S100A9, S100B, SAA1, SAMD9, SAMSN1, SBNO2, SDHA, SELE, SELENOK, SELL, SELP, SELPLG, SEMG1, SERINC1, SERINC2, SERINC3, SERINC5, SERPINA1, SERPINB2, SERPINB5, SERPING1, SERPINH1, SETBP1, SETD2, SF3A1, SF3B1, SFN, SFRP1, SFRP2, SFRP4, SFXN1, SGK1, SGK2, SH2B2, SH2D1A, SH2D1B, SHC1, SHC2, SHC3, SHC4, SIGIRR, SIGLEC1, SIGLEC5, SIGLEC8, SIN3A, SIRPA, SIRPB2, SIRT4, SIX1, SKP1, SKP2, SLAMF1, SLAMF6, SLAMF7, SLC11A1, SLC16A1, SLC16A2, SLC1A5, SLC25A1, SLC2A1, SLC39A6, SLC7A5, SMAD2, SMAD3, SMAD4, SMAD5, SMAD9, SMAP1, SMARCA4, SMARCB1, SMC1A, SMC1B, SMC3, SMO, SMPD3, SNAI1, SNAI2, SNCA, SOCS1, SOCS2, SOCS3, SOD1, SOD2, SOS1, SOS2, SOST, SOX10, SOX11, SOX17, SOX2, SOX9, SP1, SPA17, SPACA3, SPANXB1, SPIB, SPINK1, SPINK5, SPN, SPO11, SPOP, SPP1, SPRED1, SPRY1, SPRY2, SPRY4, SRD5A2, SREBF1, SRP54, SRR, SRSF2, SSX1, SSX4, ST6GAL1, STAG2, STAT1, STAT2, STAT3, STAT4, STAT5B, STAT6, STC1, STING1, STK11, STK11IP, STMN1, SUV39H2, SYCP1, SYK, SYT17, TAB1, TACSTD2, TAF3, TAL1, TANK, TAP1, TAP2, TAPBP, TAPBPL, TBC1D10B, TBK1, TBL1XR1, TBP, TBX21, TBXAS1, TCF3, TCF7, TCF7L1, TCL1A, TCL1B, TDO2, TECR, TERT, TET2, TFDP1, TFE3, TFEB, TFRC, TGFB1, TGFB2, TGFB3, TGFBR1, TGFBR2, THBD, THBS1, THBS4, THEM4, THY1, TIAM1, TICAM1, TICAM2, TIE1, TIGIT, TIRAP, TLK2, TLR1, TLR10, TLR2, TLR3, TLR4, TLR5, TLR6, TLR7, TLR8, TLR9, TLX1, TMEFF2, TMEM140, TMEM163, TMEM45B, TMPRSS2, TMUB2, TNC, TNF, TNFAIP3, TNFAIP6, TNFRSF10A, TNFRSF10B, TNFRSF10C, TNFRSF10D, TNFRSF11A, TNFRSF11B, TNFRSF12A, TNFRSF13B, TNFRSF13C, TNFRSF14, TNFRSF17, TNFRSF18, TNFRSF1A, TNFRSF1B, TNFRSF25, TNFRSF4, TNFRSF8, TNFRSF9, TNFSF10, TNFSF11, TNFSF12, TNFSF13, TNFSF13B, TNFSF14, TNFSF15, TNFSF18, TNFSF4, TNFSF8, TNFSF9, TNKS, TNN, TNR, TOLLIP, TOP2A, TOX, TP53, TP73, TPI1, TPM1, TPM4, TPO, TPR, TPTE, TRAF1, TRAF2, TRAF3, TRAF6, TRAF7, TRAT1, TREM1, TREM2, TRIM21, TSC1, TSHR, TSLP, TSPAN7, TTK, TTPA, TTR, TUBB, TWF1, TWIST1, TWIST2, TXK, TXN2, TXNIP, TYK2, TYMP, TYMS, U2AF1, UBA7, UBB, UBC, UBE2C, UBE2T, ULBP2, UQCR10, UQCR11, UQCRQ, USP9Y, UTY, VCAM1, VCAN, VEGFA, VEGFB, VEGFC, VEGFD, VHL, VSIR, VTCN1, WDR76, WEE1, WIF1, WIPF1, WNT10A, WNT10B, WNT11, WNT16, WNT2, WNT2B, WNT3, WNT3A, WNT4, WNT5A, WNT5B, WNT6, WNT7A, WNT7B, WRN, WT1, XCR1, XPA, XRCC4, YTHDF2, ZAP70, ZBTB16, ZBTB20, ZBTB32, ZC3H12A, ZEB1, ZEB2, ZIC2, ZNF205
